Source: Rummagene, which extracts columns of genes from supplementary tables. Genes are given as human symbols even where the study used another organism, and not in the table's order.

Genes (6): GABARAP GABARAPL1 GABARAPL2 MAP1LC3A MAP1LC3B MAP1LC3C
Column: Table_1.DOCX-0-ATG8_protein
Caption: Data Bank (PDB), mostly solved by X-ray crystallography and, in some cases, NMR spectroscopy (**Supplementary Table S1**)  Known experimentally-determined structures of either member of the ATG8 family in free state or in complex with a biological partner interacting via LIR motif. We report the PDB entry for each structure, along with information on the ATG8 protein, the interactor (if present), the experimental technique used for structure determination, the atomic resolution of the structure, the PMID of the associated publication and additional notes. The resolution was predicted with ResProx for structures resolved employing solution NMR  Click here for additional data file

Genes (18): ATG13 ATG14 ATG4B BNIP3L CALCOCO2 FUNDC1 FYCO1 KBTBD6 NBR1 NEDD4 PCM1 PLEKHM1 RETREG1 SQSTM1 TECPR2 TRIM5 UBA5 ULK1
Column: Table_1.DOCX-0-Partner

Paper: PMC7297954
